Paper: PMC10362027 (part 2 of 2)
Source: Rummagene, which extracts columns of genes from supplementary tables. Genes are given as human symbols even where the study used another organism, and not in the table's order.

Column: 42003_2023_4956_MOESM6_ESM.xlsx-Supplemental_Table_4d_940_-Gene_name
Caption: specifically by only one (Fig. 2c). These two groups showed 84.4% (9,619, Supplementary Data **4a**)  Supplementary Data 4
Genes (873): AADAT ABCA2 ABCA7 ABCC1 ABCD1 ABCD3 ACADM ACADS ACAT2 ACBD7 ACOT7 ACSF2 ADA2 ADARB1 ADGRA2 ADGRL2 AEBP1 AFAP1 AGPAT2 AKAP1 AKAP12 ALDOC ALYREF AMER2 AMOTL2 ANKRD26 AP1G2 AP1S2 AP3B1 APC2 APCDD1 APEX1 APOE APOL2 ARAP3 ARFGAP1 ARHGAP33 ARHGEF4 ARL4C ARL4D ARMC5 ARMCX4 ARRDC3 ASAP3 ASCL1 ASF1B ASIC1 ATF3 ATOH7 ATP1A2 ATP2B1 ATP6V0D1 AUTS2 AVEN AXIN2 B4GALT1 BAG3 BAZ1A BCAM BCAT2 BCL2L11 BCL7C BEX1 BIRC5 BLOC1S1 BLTP3A BLVRB BMI1 BNIP3 BOD1L1 BRCC3 BRI3BP BRSK2 BSN BTG2 C1QTNF4 C1orf53 C2CD4C C4orf46 C8orf88 CA3 CABLES1 CACHD1 CACNA1H CACNA2D1 CACNA2D2 CACNG4 CADM2 CADM3 CALB1 CALCOCO1 CALR CAMK1D CAMKK2 CASKIN1 CASP2 CASP6 CBFB CBLN2 CBX4 CBX8 CCDC152 CCDC88B CCKBR CCL2 CCN1 CCN2 CD9 CDC45 CDC6 CDCA4 CDCA5 CDCA7 CDIP1 CDK14 CDK18 CDK2AP1 CDK4 CDK5R1 CDKN1A CDKN1C CDKN2C CDR2 CEBPB CELSR1 CEMIP2 CENPK CENPM CENPO CENPW CEP55 CFL1 CHAF1A CHAF1B CHCHD10 CHEK1 CHMP3 CHPF CHRAC1 CHRDL1 CHRNA3 CHST2 CHST3 CHSY1 CHSY3 CIP2A CLDN3 CLDN5 CLEC18B CLK1 CLRN1 CLSPN CMTM8 CNIH2 CNTN2 CNTN4 COL11A1 COL18A1 COL1A2 COL2A1 COL4A1 COL4A2 COL5A1 COL5A2 COL6A2 COL7A1 COL9A2 COL9A3 COLEC12 COMMD1 COMMD4 COMMD7 CORO2B CP CPAMD8 CPLX2 CRABP2 CRACR2B CRB1 CRB2 CRELD1 CRIM1 CRMP1 CROCC CRYBG3 CTNNA2 CTSA CTSZ CTXN1 CUL7 CX3CL1 CXCL14 CYBRD1 CYP27A1 DCT DCX DDB2 DDX39A DECR2 DGCR2 DHCR24 DHFR DHX9 DIPK1C DLK1 DLL1 DLL3 DNA2 DNAJB2 DNAJC1 DNASE2 DNER DNM1 DOCK3 DPF1 DPP7 DPYSL3 DPYSL4 DRAM2 DSCC1 DSEL DSG2 DTD1 DTL DTNB DUSP1 DUSP4 DYNC2I2 DYNC2LI1 E2F1 E2F3 EBF4 ECE1 ECEL1 EDIL3 EEF2K EFEMP2 EFHD2 EFNA4 EFNB1 EFNB2 EGR1 ELAVL2 ELAVL3 ELL2 EMC10 EMILIN3 ENGASE ENO3 ENSA ENTPD4 ENY2 EPHA2 EPHB3 EPHX2 ERBB2 ERI1 ERICH5 ERMP1 ESPL1 EXD3 EXOSC8 EZH2 F10 FABP7 FAM111B FAM161A FAM229A FAM43A FAM89B FANCA FAR2 FARSB FBLN1 FBLN2 FBXL7 FBXO17 FBXO5 FBXW4 FCGRT FCHO2 FECH FEN1 FGF19 FGF9 FGFBP3 FGFRL1 FHIP2B FIGN FIGNL2 FLNB FLNC FLRT3 FN3K FNDC5 FOS FOXG1 FOXM1 FOXRED2 FSTL3 FTL FURIN GAA GABARAPL1 GAL GALK1 GALNT7 GAP43 GAS7 GCA GET3 GFPT2 GFY GINS1 GINS2 GINS4 GK5 GLCCI1 GNB4 GNG3 GNG4 GNG7 GNG8 GPATCH4 GPC6 GPM6A GPR137B GREB1 GRIA4 GRK3 GSN GYG1 H1-0 H2AC25 H2AX HACD2 HAT1 HDAC5 HDAC7 HECA HELLS HEPH HERPUD1 HES4 HEYL HIP1R HIRA HIVEP1 HLA-B HLA-E HMGB1 HMGN2 HMMR HNRNPAB HNRNPD HNRNPDL HNRNPM HS6ST2 HSD17B10 HSD17B14 HSPA14 HSPA5 HSPB1 HTRA1 HTRA3 ID1 ID2 ID3 ID4 IER2 IFFO2 IFI27L2 IFITM1 IFT57 IFT81 IGDCC3 IGF2BP2 IGFBP4 IL11RA IL17RC IL17RD INA INPP5F INSR IRS1 IRS2 ISG15 ISLR2 ISOC1 ISOC2 ITGAV ITGB5 ITPK1 JAG1 JAG2 JUN JUNB KCNJ4 KIF11 KIF12 KIF15 KIF18A KIF26A KIF4A KLC4 KLF15 KLF7 KLHL14 KLHL15 KLHL24 KLHL7 LAMA1 LAMA5 LAMP1 LAMP5 LANCL2 LAP3 LBR LCA5 LDHA LEF1 LGALSL LGMN LHFPL6 LHX9 LMAN1 LMNB1 LOXL2 LPAR1 LPCAT3 LPCAT4 LRATD2 LRP2 LRRC4 LRRN1 LSR LTO1 LYN LYPLAL1 LZTS3 MACROD1 MACROH2A1 MAF MAFB MAGEL2 MAN2A2 MAP2 MAP2K3 MAP2K5 MAP6 MAPK15 MAPK8IP1 MAPK8IP2 MARCKSL1 MCM10 MCM2 MCM3 MCM4 MCM5 MCRIP2 MCUB MDFI ME3 MEGF6 MEIS3 MELK METRNL MFHAS1 MGARP MGME1 MICA MLLT11 MMP15 MMP2 MND1 MORN4 MOV10 MRC2 MRPL3 MTCH2 MTHFD1 MVK MXRA8 MYADM MYB MYBL1 MYBL2 MYL9 MYO18A MYO1C MYO6 NAA16 NAB1 NABP2 NAXE NBL1 NCAPG NCAPH NCBP1 NCOA1 NDP NDRG2 NEFM NEIL3 NEK6 NELL2 NFKB2 NGFR NID1 NINL NKAIN1 NME1 NME3 NNAT NOVA2 NPM3 NQO1 NR2F2 NRARP NRBP2 NRCAM NRM NRN1 NRTN NUAK2 NUDT10 NUP50 NYNRIN OCEL1 OIP5 OLA1 OLFM3 ONECUT2 OPCML ORAI3 ORC1 OSTF1 OTULIN OTX2 OXCT1 P4HA1 PACSIN3 PAFAH1B3 PAICS PALD1 PALM PAQR4 PAQR6 PBK PBX3 PCDH18 PCNA PCSK4 PDCD4 PDK3 PDLIM5 PDPN PEA15 PEG10 PEPD PER1 PERP PFAS PFN2 PGAM2 PGD PGGHG PGM1 PHLDA3 PIDD1 PIGW PIK3R3 PKIA PKMYT1 PLAG1 PLCB4 PLCD3 PLCH1 PLEKHA4 PLEKHG4B PLEKHG5 PLEKHH1 PLEKHM3 PLK4 PLOD1 PLOD2 PLP1 PLS3 PLXND1 PMEL PNMA2 PNMA3 PNPLA6 POFUT2 POGLUT3 POMC POU3F1 POU4F2 PPP1CC PPP1R10 PPP1R14B PPP1R15A PPP2R3B PPP4R1 PRKCZ PRPH PRPS2 PRPSAP1 PRSS23 PRTFDC1 PRTG PSME3 PTH2 PTMA PTN PTP4A3 PTPN9 PTPRM PTPRU PUS7 PWWP2B PXMP2 PYGL QRICH2 QTRT1 RAB11FIP1 RAB26 RAD51 RAD54L RAP1GDS1 RARRES2 RASD1 RASSF7 RBBP8 RBM24 RBM3 RBP1 RCAN2 RCN2 RCN3 RDH10 RECQL4 RFC2 RFC3 RFLNB RHBDL1 RHBDL3 RHOB RHOU RHPN1 RIPK2 RMI1 RMI2 RND2 RNF157 RNF208 RNF34 RORB RPRM RRAS RRM2 RRM2B RTN2 S100A4 S100A6 SAAL1 SALL1 SAMD11 SATB1 SCARF2 SCD5 SCG3 SCNN1D SCRN2 SCUBE3 SDC1 SDF2L1 SEC24D SEL1L3 SELENOW SEMA3A SEMA3F SEMA6B SERPINB6 SERPINF1 SERTAD1 SERTAD3 SFRP1 SFRP2 SH3D19 SHC2 SHISA2 SKA1 SKA3 SKP2 SLC16A14 SLC1A3 SLC1A5 SLC22A17 SLC25A17 SLC25A42 SLC25A6 SLC29A2 SLC2A3 SLC30A1 SLC35F1 SLC38A4 SLC4A7 SLF2 SLIT1 SLIT2 SMC2 SMIM10L2A SMIM14 SMOX SNRNP25 SNRPB SNRPG SOCS3 SOX3 SOX8 SP8 SPC24 SPC25 SPDL1 SPHK1 SPINT2 SPPL2A SPTY2D1 SRBD1 SRD5A1 SRSF1 SRSF2 ST6GAL2 ST6GALNAC3 ST8SIA2 STAG1 STARD10 STARD3 STK32C STMN1 STMN2 STMN3 STMN4 STON1 STRA6 STRADB STRIP2 SUCO SULF1 SUV39H2 SVIL SYNCRIP SYNGR1 SYT4 TAF5 TARBP1 TATDN2 TBC1D9 TBX2 TCF19 TCN2 TCTA TEAD3 TEDC2 TEKT2 TENM3 TEX261 TFDP1 TH THAP10 THBS1 THRB TIPARP TK1 TLCD3B TLE1 TMEM178A TMEM256 TMEM37 TMEM42 TMEM43 TMEM50B TMEM91 TMEM97 TMPO TMSB15A TMSB4X TNFRSF10B TNFRSF1B TNFRSF25 TNIK TNIP1 TNK2 TOB1 TOPBP1 TPBG TPGS2 TPM1 TPM2 TPRN TRAIP TRIM45 TRIM71 TRIP13 TRMT61B TSC22D3 TSPAN18 TSPO TSPYL2 TSPYL5 TTK TUBB2A TUBB2B TUBB4A TXNIP TYMS TYW3 UBALD1 UBE2N UBP1 UBR7 UBTF UFL1 UHRF1 UQCRQ UTP4 UTRN VKORC1L1 VLDLR VPS29 VRK2 WDR27 WDR76 WFDC2 WFIKKN1 WFS1 WHRN WNK2 WNT5A WNT5B WSCD2 WWC2 YIPF2 YJEFN3 YPEL3 YWHAB ZBED3 ZBTB41 ZC3H12C ZCCHC18 ZCCHC7 ZDHHC16 ZDHHC6 ZHX2 ZIC2 ZIC5 ZMAT3 ZMPSTE24 ZMYM4 ZNF329 ZNF385A ZNF408 ZNF423 ZNF503 ZNF516 ZNF536 ZNF589 ZNF703 ZNRF3 ZSCAN18 ZWILCH ZWINT

Column: 42003_2023_4956_MOESM6_ESM.xlsx-Supplemental_Table_4f_322_-Ensembl_ID
Caption: specifically by only one (Fig. 2c). These two groups showed 84.4% (9,619, Supplementary Data **4a**)  Supplementary Data 4
Genes (265): ABTB2 ACKR1 ACSS1 ADCY1 AFF2 AKR7A3 ALKBH8 ANGPTL1 ANO1 AP5S1 ASCL2 ASIC4 ATL1 ATP1A3 ATP6V1B1 ATPSCKMT AUNIP BAALC BCL2 BLM BMAL1 BMPR1B BRCA2 BRINP2 BRIP1 C5orf34 CABP7 CAMK4 CCDC184 CCDC188 CCNE2 CDK5R2 CEND1 CENPI CENPS CENPVL3 CEP15 CHAC2 CHGA CHODL CHRNA5 CHRNB2 CHRNB4 CLDN11 CLEC4F CLN6 CNRIP1 CNTN6 CNTNAP3 CNTNAP3B COCH COMMD9 CORO1A CYB5A DCC DCLK1 DDIAS DIRAS2 DISP3 DLX1 DLX2 DMD DOP1B DPY19L2 DPYD DRD2 E2F2 E2F7 EBF1 EBF3 ECM1 EHD4 EIF4E3 ELAVL4 ENHO EPHA3 EPHB1 ERCC6L ERV3-1 ESCO2 ETV4 EXO1 FAM110B FAM221A FANCB FBLL1 FBXL16 FGD4 FHOD3 FIRRM FLRT2 GABBR2 GABRA3 GABRQ GAD2 GALNS GBA1 GDAP1 GFRA1 GINS3 GLRX2 GLYATL2 GPHN GPR176 GPRIN1 GRB14 GRIA1 HCN3 HECTD2 HLF HRH3 HROB HSD11B2 HUNK IL17RA INSM2 IQCK ISL1 ISLR KANSL1L KCNK1 KCNK10 KCNK3 KHDRBS3 KIF24 KIF26B KIF5A KISS1R KRT9 LHFPL2 LRRC3B LRRK1 LRRN3 LURAP1L LYSMD2 LZTS1 MANEAL MAOA MAP3K9 MAPK11 MARCHF4 MBNL3 MCOLN1 METTL1 MFSD1 MICOS10 MICU3 MINAR1 MINAR2 MIPEP MNS1 MREG MSRA MTG1 MTHFD2L NCAN NCKAP5 NDST4 NEFL NLN NME5 NMNAT2 NOL4 NPAS3 NPTX2 NR2C2AP NRGN NSG1 NTM NTNG2 OGG1 OPRK1 OPTC PAG1 PAPLN PAX5 PCLAF PCSK1N PCSK2 PCSK9 PHACTR1 POLA2 POLE2 POLR1G POLR3B POLR3G PRICKLE1 PRIM2 PRR22 PRR5L PRSS56 PTPRN PTPRO PTX3 RASA4 RBL1 RELT RGS20 RGS8 RHEX RHOJ ROBO2 RPAP2 RTKN2 RTN1 RUNDC3A SARM1 SCG2 SCN3A SCN5A SCRT1 SCRT2 SERP2 SERPINI1 SERTM2 SETD9 SFMBT1 SHCBP1 SHTN1 SLC16A6 SLC18A2 SLC7A10 SLITRK1 SMARCA2 SMPD3 SOX1 SOX5 SYBU TAFA4 TES TFAP4 THSD7B TICRR TMEM117 TMEM121B TMEM132B TMEM132E TMEM145 TMEM151B TMEM178B TMEM198 TMEM200A TMEM260 TNC TNIP3 TRAK2 TRIM69 TRIM9 UCHL3 UGT8 UNC5A UTP20 VAX2 VGF VMA12 WDR4 XKR7 XRCC2 XRCC3 ZC3HAV1 ZFHX3 ZIC1 ZMAT4 ZNF385D ZNF488

Column: 42003_2023_4956_MOESM6_ESM.xlsx-Supplemental_Table_4f_322_-Gene_name
Caption: specifically by only one (Fig. 2c). These two groups showed 84.4% (9,619, Supplementary Data **4a**)  Supplementary Data 4
Genes (266): ABTB2 ACKR1 ACSS1 ADCY1 AFF2 AKR7A3 ALKBH8 ANGPTL1 ANO1 AP5S1 ASCL2 ASIC4 ATL1 ATP1A3 ATP6V1B1 ATPSCKMT AUNIP BAALC BCL2 BLM BMAL1 BMPR1B BRCA2 BRINP2 BRIP1 C5orf34 CABP7 CAMK4 CCDC184 CCDC188 CCNE2 CDK5R2 CEND1 CENPI CENPS CENPVL3 CEP15 CHAC2 CHGA CHODL CHRNA5 CHRNB2 CHRNB4 CLDN11 CLEC4F CLN6 CNRIP1 CNTN6 CNTNAP3 CNTNAP3B COCH COMMD9 CORO1A CYB5A DCC DCLK1 DDIAS DIRAS2 DISP3 DLX1 DLX2 DMD DOP1B DPY19L2 DPYD DRD2 E2F2 E2F7 EBF1 EBF3 ECM1 EHD4 EIF4E3 ELAVL4 ENHO EPHA3 EPHB1 ERCC6L ERV3-1 ESCO2 ETV4 EXO1 FAM110B FAM221A FANCB FBLL1 FBXL16 FGD4 FHOD3 FIRRM FLRT2 GABBR2 GABRA3 GABRQ GAD2 GALNS GBA1 GDAP1 GFRA1 GINS3 GLRX2 GLYATL2 GPHN GPR176 GPRIN1 GRB14 GRIA1 HCN3 HECTD2 HLF HRH3 HROB HSD11B2 HUNK IL17RA INSM2 IQCK ISL1 ISLR KANSL1L KCNK1 KCNK10 KCNK3 KHDRBS3 KIF24 KIF26B KIF5A KISS1R KRT9 LHFPL2 LRRC3B LRRK1 LRRN3 LURAP1L LYSMD2 LZTS1 MANEAL MAOA MAP3K9 MAPK11 MARCHF4 MBNL3 MCOLN1 METTL1 MFSD1 MICOS10 MICU3 MINAR1 MINAR2 MIPEP MNS1 MREG MSRA MTG1 MTHFD2L NCAN NCKAP5 NDST4 NEFL NKAIN3 NLN NME5 NMNAT2 NOL4 NPAS3 NPTX2 NR2C2AP NRGN NSG1 NTM NTNG2 OGG1 OPRK1 OPTC PAG1 PAPLN PAX5 PCLAF PCSK1N PCSK2 PCSK9 PHACTR1 POLA2 POLE2 POLR1G POLR3B POLR3G PRICKLE1 PRIM2 PRR22 PRR5L PRSS56 PTPRN PTPRO PTX3 RASA4 RBL1 RELT RGS20 RGS8 RHEX RHOJ ROBO2 RPAP2 RTKN2 RTN1 RUNDC3A SARM1 SCG2 SCN3A SCN5A SCRT1 SCRT2 SERP2 SERPINI1 SERTM2 SETD9 SFMBT1 SHCBP1 SHTN1 SLC16A6 SLC18A2 SLC7A10 SLITRK1 SMARCA2 SMPD3 SOX1 SOX5 SYBU TAFA4 TES TFAP4 THSD7B TICRR TMEM117 TMEM121B TMEM132B TMEM132E TMEM145 TMEM151B TMEM178B TMEM198 TMEM200A TMEM260 TNC TNIP3 TRAK2 TRIM69 TRIM9 UCHL3 UGT8 UNC5A UTP20 VAX2 VGF VMA12 WDR4 XKR7 XRCC2 XRCC3 ZC3HAV1 ZFHX3 ZIC1 ZMAT4 ZNF385D ZNF488

Column: 42003_2023_4956_MOESM6_ESM.xlsx-Supplemental_Table_4g_788_-Ensembl_ID
Caption: specifically by only one (Fig. 2c). These two groups showed 84.4% (9,619, Supplementary Data **4a**)  Supplementary Data 4
Genes (671): ABCB11 ABTB1 ACACB ACBD4 ACTA2 ACTC1 ACTN3 ACTRT3 ADA ADAM33 ADAM8 ADAMTS12 ADAMTS13 ADAMTS6 ADCY5 ADCY7 ADM2 ADRA2B ADRA2C ADSS1 AGT AHNAK AHR AK1 AK4 AKNA ALDH1A1 ALOX5 ALPK3 ALPL ALS2CL AMIGO1 AMIGO2 ANGPTL2 ANKLE1 ANO5 ANXA1 ANXA11 APCDD1L APOBEC3C APOC1 AQP3 AQP5 ARC ARHGAP4 ARHGAP42 ARHGDIG ARHGEF16 ARRB1 ART5 ASIC3 ATOSA ATP11A ATP8A1 ATP8B3 AVIL AZU1 B3GNT7 B3GNT9 B4GALT4 BACH2 BAIAP3 BAMBI BBC3 BBS9 BCAR3 BCAS4 BCAT1 BGN BHLHE40 BHMT BIRC7 BMF BMP4 BST2 BTBD19 BTN3A1 BTN3A2 C1QTNF12 C1S C1orf115 C1orf232 C6orf118 CACNG6 CALY CAMK1G CAMK2A CAPG CAPN12 CAPN6 CAPS CARMIL1 CBFA2T3 CBX7 CCDC159 CCDC3 CD248 CDC14B CDC42BPG CDC42EP1 CDC42EP5 CDH23 CDH3 CDHR1 CDYL2 CEBPA CERCAM CES3 CFAP95 CGNL1 CHMP4C CHRD CHST6 CIART CILP2 CIMAP1B CLCNKA CLCNKB CLDN19 CLDN4 CLDN6 CLEC18C CLIC6 CLVS1 CNN1 CNTN5 COL1A1 COL26A1 COL27A1 COL3A1 COL6A6 COL8A2 COQ8A CPNE5 CPNE7 CRYAA CRYAB CRYBA1 CRYBA4 CRYBB1 CRYBB2 CRYBB3 CRYGC CRYL1 CSRNP1 CSRP1 CTH CTSH CTSK CXCL12 CYGB CYP27C1 CYRIA CYS1 DAB2 DACT2 DBP DBX2 DENND3 DGCR6 DKKL1 DMRTA1 DNAJC12 DNHD1 DOCK6 DRC4 DRD4 DSC2 DUSP5 DUSP9 DYRK3 ECHDC3 EDA2R EDN1 EFEMP1 EFHC2 EFHD1 EFNA1 EGF EGFL7 EGR2 EGR3 EHBP1L1 EHD2 EHD3 EIF4A1 EIF5A2 ELN EMILIN2 EML2 EPB41L4A EPB41L4B EPOP EPOR EPS8L2 ERBB4 ERO1B ESPN ETS2 EVA1A EXTL1 F11R F7 FADS3 FAHD2B FAM131C FAM149A FAM167B FAM181A FAM20A FAM78A FAXDC2 FBLIM1 FBXL20 FBXO32 FCHSD1 FGF13 FGF8 FGFR2 FGFR3 FGFR4 FHL2 FILIP1L FLRT1 FOSB FOSL1 FOSL2 FOXE3 FOXJ1 FOXO1 FOXO4 FOXO6 FRAT1 FRAT2 FRMD6 FST FTCD FUOM FUT3 FXYD5 FZD4 FZD9 GADD45B GAL3ST1 GALNT10 GAS6 GASK1B GCGR GDF15 GDF6 GIPR GJA3 GLT1D1 GLT8D2 GMPR GNAL GNRH2 GPER1 GPR143 GPR50 GPRASP1 GPRC5C GPRIN2 GPX3 GREB1L GRIN3B GSDMB GSDMD GUCA1B HAGHL HAPLN2 HBEGF HELZ2 HEMK1 HIF3A HRC HS3ST3A1 HSD3B7 HSPB8 HSPG2 HTR1D ICA1 IDUA IGFBP7 IL17D IL27RA IL4R INPP5D INPP5J IP6K3 ITGA2B ITSN2 JAK3 JAZF1 JCAD KANK4 KAZALD1 KCNA4 KCND1 KCNE5 KCNF1 KCNJ11 KCNJ12 KCNJ14 KCNN1 KCNQ4 KDELR3 KDM4C KDR KIF17 KIT KIZ KLF4 KLHL3 KLK6 KNDC1 KRT18 KRT19 KRT8 L1TD1 LCAT LCNL1 LCTL LEFTY2 LIM2 LIMCH1 LIN28A LIN28B LINGO3 LIX1 LMOD1 LMTK3 LNP1 LOC102724428 LOC102724652 LOC728743 LOXL4 LPCAT2 LPIN3 LRCH4 LRIG3 LRRC23 LRRC56 LY6G6C LY6H LYPD6B MAFA MAFK MANBA MAP3K6 MAP3K8 MAPK13 MAST4 MATN2 MC1R MCAM ME1 MED12L METTL27 MFAP4 MFNG MGAT4A MICALL2 MISP3 MLXIPL MNMIP1 MPP7 MROH1 MROH6 MST1 MSX2 MT1X MTARC2 MVP MXD1 MYCL MYL5 MYLIP MYO15B MYO1E MYO5B MYRF N4BP2L1 NACC2 NALF1 NATD1 NDRG1 NEIL1 NGEF NHERF2 NID2 NIPAL3 NKD2 NLRX1 NMRK1 NOD1 NOL3 NOXA1 NPAS1 NPHS1 NPW NR1H3 NR4A1 NSUN7 NTN5 NTS NUDT7 OBSCN ODAD3 OPLAH OPRL1 OSBP2 OVGP1 OXER1 P2RX2 P3H2 P4HA2 PACSIN1 PAIP2B PALM3 PALMD PAMR1 PANX2 PAQR5 PAQR7 PARD6B PARVB PAX7 PCDH1 PCDH11X PCYOX1L PDE6B PDE9A PDGFC PDGFRA PDIA2 PER2 PEX7 PFKP PGF PGM5 PHETA2 PHF7 PHKA1 PIEZO1 PIK3CD PIK3IP1 PITX3 PKNOX2 PLA2G6 PLAAT1 PLAAT3 PLBD1 PLCD1 PLCH2 PLEKHA2 PLEKHF2 PLIN5 PMP22 PNCK PNPLA4 POU6F1 PPARA PPFIA4 PPFIBP1 PPIC PPM1J PPM1M PPP1R14A PPP1R1B PPP1R3B PPP1R3C PPP4R4 PRDM6 PRELID2 PRKCD PRKCG PROB1 PRODH PROSER2 PROX1 PRR35 PRRG3 PRRX2 PRSS33 PRTN3 PRX PTCHD4 PTGDS PTGER4 PTGES PTGIS PTH1R PXDC1 PYGM PYROXD2 QPCT RAB11FIP4 RAB3IL1 RASGRF2 RASL12 RBPMS RETREG1 RGL3 RHBDF1 RHOD RILP RNASET2 RND1 RNF112 RNF144B RNF213 RNF215 RXRG S100A11 S100A16 SALL4 SAPCD1 SARDH SAXO4 SCN4A SCX SELENOM SEMA3D SEMA3E SEPTIN4 SERPINA5 SERPINB9 SERPINE1 SGSM1 SH3BP1 SH3PXD2A SHISA3 SHISAL1 SHROOM1 SHROOM2 SHROOM4 SIK1 SIPA1 SLC12A4 SLC13A3 SLC16A13 SLC16A3 SLC16A5 SLC17A7 SLC17A9 SLC22A31 SLC27A3 SLC29A3 SLC2A12 SLC2A4 SLC30A10 SLC35D2 SLC35F3 SLC38A3 SLC7A2 SLC9A5 SLN SLPI SMIM1 SMIM24 SMIM43 SMTN SMTNL2 SNX32 SOD3 SOX13 SOX21 SPAG4 SPEG SPINK5 SPINT1 SRD5A2 SRD5A3 SSC4D SSC5D SST STAP2 STC2 STOM STX3 STXBP2 SULF2 SULT4A1 SYDE2 SYNGR3 SYT13 SYT17 SYTL2 TBC1D32 TBC1D8 TBX3 TBX4 TBX5 TCAP TCIM TCIRG1 TDRD7 TENT5B TESMIN TFAP2C TGFB1 TGFBR3 THBS4 THNSL2 THY1 TICAM1 TIMP3 TINCR TIPE3 TLCD2 TLE6 TMBIM1 TMC6 TMEM190 TMEM191B TMEM200B TMEM38A TMEM45A TMEM54 TMEM59L TMEM63A TMPRSS9 TNFAIP2 TNFRSF10C TNFRSF10D TNFSF9 TNNI3 TNNT1 TNXB TOR4A TPCN1 TPPP TPST2 TRANK1 TRIM17 TRIM61 TRPM4 TSPAN15 TSPAN2 TSSK6 TSTD1 UCN ULBP3 UNC5CL UNC5D USP18 UVSSA VAMP8 VASN VEGFA VEGFD VIPR2 VMAC VMO1 VSX1 VTN VWCE WDR86 WIPI1 WWC1 YBX2 ZBTB42 ZBTB46 ZDHHC11 ZFP36 ZFR2 ZNF185 ZNF404 ZNF438 ZNF582

Column: 42003_2023_4956_MOESM6_ESM.xlsx-Supplemental_Table_4g_788_-Gene_name
Caption: specifically by only one (Fig. 2c). These two groups showed 84.4% (9,619, Supplementary Data **4a**)  Supplementary Data 4
Genes (667): ABCB11 ABTB1 ACACB ACBD4 ACTA2 ACTC1 ACTN3 ACTRT3 ADA ADAM33 ADAM8 ADAMTS12 ADAMTS13 ADAMTS6 ADCY5 ADCY7 ADM2 ADRA2B ADRA2C ADSS1 AGT AHNAK AHR AK1 AK4 AKNA ALDH1A1 ALOX5 ALPK3 ALPL ALS2CL AMIGO1 AMIGO2 ANGPTL2 ANKLE1 ANO5 ANXA1 ANXA11 APCDD1L APOBEC3C APOC1 AQP3 AQP5 ARC ARHGAP4 ARHGAP42 ARHGDIG ARHGEF16 ARRB1 ART5 ASIC3 ATOSA ATP11A ATP8A1 ATP8B3 AVIL AZU1 B3GNT7 B3GNT9 B4GALT4 BACH2 BAIAP3 BAMBI BBC3 BBS9 BCAR3 BCAS4 BCAT1 BGN BHLHE40 BHMT BIRC7 BMF BMP4 BST2 BTBD19 BTN3A1 BTN3A2 C1QTNF12 C1S C1orf115 C1orf232 C6orf118 CACNG6 CALY CAMK1G CAMK2A CAPG CAPN12 CAPN6 CAPS CARMIL1 CBFA2T3 CBX7 CCDC159 CCDC3 CD248 CDC14B CDC42BPG CDC42EP1 CDC42EP5 CDH23 CDH3 CDHR1 CDYL2 CEBPA CERCAM CES3 CFAP95 CGNL1 CHMP4C CHRD CHST6 CIART CILP2 CIMAP1B CLCNKA CLCNKB CLDN19 CLDN4 CLDN6 CLEC18C CLIC6 CLVS1 CNN1 CNTN5 COL1A1 COL26A1 COL27A1 COL3A1 COL6A6 COL8A2 COQ8A CPNE5 CPNE7 CRYAA CRYAB CRYBA1 CRYBA4 CRYBB1 CRYBB2 CRYBB3 CRYGC CRYL1 CSRNP1 CSRP1 CTH CTSH CTSK CXCL12 CYGB CYP27C1 CYRIA CYS1 DAB2 DACT2 DBP DBX2 DENND3 DKKL1 DMRTA1 DNAJC12 DNHD1 DOCK6 DRC4 DRD4 DSC2 DUSP5 DUSP9 DYRK3 ECHDC3 EDA2R EDN1 EFEMP1 EFHC2 EFHD1 EFNA1 EGF EGFL7 EGR2 EGR3 EHBP1L1 EHD2 EHD3 EIF4A1 EIF5A2 ELN EMILIN2 EML2 EPB41L4A EPB41L4B EPOP EPOR EPS8L2 ERBB4 ERO1B ESPN ETS2 EVA1A EXTL1 F11R F7 FADS3 FAHD2B FAM131C FAM149A FAM167B FAM181A FAM20A FAM78A FAXDC2 FBLIM1 FBXL20 FBXO32 FCHSD1 FGF13 FGF8 FGFR2 FGFR3 FGFR4 FHL2 FILIP1L FLRT1 FOSB FOSL1 FOSL2 FOXE3 FOXJ1 FOXO1 FOXO4 FOXO6 FRAT1 FRAT2 FRMD6 FST FTCD FUOM FUT3 FXYD5 FZD4 FZD9 GADD45B GAL3ST1 GALNT10 GAS6 GASK1B GCGR GDF15 GDF6 GIPR GJA3 GLT1D1 GLT8D2 GMPR GNAL GNRH2 GPER1 GPR143 GPR50 GPRASP1 GPRC5C GPRIN2 GPX3 GREB1L GRIN3B GSDMB GSDMD GUCA1B HAGHL HAPLN2 HBEGF HELZ2 HEMK1 HIF3A HRC HS3ST3A1 HSD3B7 HSPB8 HSPG2 HTR1D ICA1 IDUA IGFBP7 IL17D IL27RA IL4R INPP5D INPP5J IP6K3 ITGA2B ITSN2 JAK3 JAZF1 JCAD KANK4 KAZALD1 KCNA4 KCND1 KCNE5 KCNF1 KCNJ11 KCNJ12 KCNJ14 KCNN1 KCNQ4 KDELR3 KDM4C KDR KIF17 KIT KIZ KLF4 KLHL3 KLK6 KNDC1 KRT18 KRT19 KRT8 L1TD1 LCAT LCNL1 LCTL LEFTY2 LIM2 LIMCH1 LIN28A LIN28B LINGO3 LIX1 LMOD1 LMTK3 LNP1 LOC102724652 LOXL4 LPCAT2 LPIN3 LRCH4 LRIG3 LRRC23 LRRC56 LY6G6C LY6H LYPD6B MAFA MAFK MANBA MAP3K6 MAP3K8 MAPK13 MAST4 MATN2 MC1R MCAM ME1 MED12L METTL27 MFAP4 MFNG MGAT4A MICALL2 MISP3 MLXIPL MNMIP1 MPP7 MROH1 MROH6 MST1 MSX2 MT1X MTARC2 MVP MXD1 MYCL MYL5 MYLIP MYO15B MYO1E MYO5B MYRF N4BP2L1 NACC2 NALF1 NATD1 NDRG1 NEIL1 NGEF NHERF2 NID2 NIPAL3 NKD2 NLRX1 NMRK1 NOD1 NOL3 NOXA1 NPAS1 NPHS1 NPW NR1H3 NR4A1 NSUN7 NTN5 NTS NUDT7 OBSCN ODAD3 OPLAH OPRL1 OSBP2 OVGP1 OXER1 P2RX2 P3H2 P4HA2 PACSIN1 PAIP2B PALM3 PALMD PAMR1 PANX2 PAQR5 PAQR7 PARD6B PARVB PAX7 PCDH1 PCDH11X PCYOX1L PDE6B PDE9A PDGFC PDGFRA PDIA2 PER2 PEX7 PFKP PGF PGM5 PHETA2 PHF7 PHKA1 PIEZO1 PIK3CD PIK3IP1 PITX3 PKNOX2 PLA2G6 PLAAT1 PLAAT3 PLBD1 PLCD1 PLCH2 PLEKHA2 PLEKHF2 PLIN5 PMP22 PNCK PNPLA4 POU6F1 PPARA PPFIA4 PPFIBP1 PPIC PPM1J PPM1M PPP1R14A PPP1R1B PPP1R3B PPP1R3C PPP4R4 PRDM6 PRELID2 PRKCD PRKCG PROB1 PROSER2 PROX1 PRR35 PRRG3 PRRX2 PRSS33 PRTN3 PRX PTCHD4 PTGDS PTGER4 PTGES PTGIS PTH1R PXDC1 PYGM PYROXD2 QPCT RAB11FIP4 RAB3IL1 RASGRF2 RASL12 RBPMS RETREG1 RGL3 RHBDF1 RHOD RILP RNASET2 RND1 RNF112 RNF144B RNF213 RNF215 RXRG S100A11 S100A16 SALL4 SAPCD1 SARDH SAXO4 SCN4A SCX SELENOM SEMA3D SEMA3E SEPTIN4 SERPINA5 SERPINB9 SERPINE1 SGSM1 SH3BP1 SH3PXD2A SHISA3 SHISAL1 SHROOM1 SHROOM2 SHROOM4 SIK1 SIPA1 SLC12A4 SLC13A3 SLC16A13 SLC16A3 SLC16A5 SLC17A7 SLC17A9 SLC22A31 SLC27A3 SLC29A3 SLC2A12 SLC2A4 SLC30A10 SLC35D2 SLC35F3 SLC38A3 SLC7A2 SLC9A5 SLN SLPI SMIM1 SMIM24 SMIM43 SMTN SMTNL2 SNX32 SOD3 SOX13 SOX21 SPAG4 SPEG SPINK5 SPINT1 SRD5A2 SRD5A3 SSC4D SSC5D SST STAP2 STC2 STOM STX3 STXBP2 SULF2 SULT4A1 SYDE2 SYNGR3 SYT13 SYT17 SYTL2 TBC1D32 TBC1D8 TBX3 TBX4 TBX5 TCAP TCIM TCIRG1 TDRD7 TENT5B TESMIN TFAP2C TGFB1 TGFBR3 THBS4 THNSL2 THY1 TICAM1 TIMP3 TINCR TIPE3 TLCD2 TLE6 TMBIM1 TMC6 TMEM190 TMEM191B TMEM200B TMEM38A TMEM45A TMEM54 TMEM59L TMEM63A TMPRSS9 TNFAIP2 TNFRSF10C TNFRSF10D TNFSF9 TNNI3 TNNT1 TNXB TOR4A TPCN1 TPPP TPST2 TRANK1 TRIM17 TRIM61 TRPM4 TSPAN15 TSPAN2 TSSK6 TSTD1 UCN ULBP3 UNC5CL UNC5D USP18 UVSSA VAMP8 VASN VEGFA VEGFD VIPR2 VMAC VMO1 VSX1 VTN VWCE WDR86 WIPI1 WWC1 YBX2 ZBTB42 ZBTB46 ZDHHC11 ZFP36 ZFR2 ZNF185 ZNF404 ZNF438 ZNF582

Column: 42003_2023_4956_MOESM7_ESM.xlsx-Supplemental_Table_5a-Ensembl_ID; 42003_2023_4956_MOESM7_ESM.xlsx-Supplemental_Table_5b-Ensembl_ID
Caption: actors involved in the maintenance of multipotency, as well as early neurogenesis (Supplementary Data **5a**)  Supplementary Data 5
Genes (568): ABCA4 ABTB3 ACKR3 ACSL4 ACTL6B ACTN1 ADAM11 ADAM19 ADAMTS9 ADCYAP1 ADD2 ADGRA1 ADM5 ADPRHL1 ADRA2A ALCAM ALDH1A3 AMER3 ANK1 ANK2 ANKH ANKRD53 ANKS1B ANOS1 ANXA2 AP3B2 APBB2 APC ARHGAP23 ARHGAP29 ARID5A ASIC2 ASPHD1 ASS1 ASXL3 ATCAY ATP6V1G2 ATP8A2 ATP9A B2M B3GALT1 B3GALT2 B3GAT1 B3GNT2 B4GALNT1 BAIAP2L1 BARHL2 BCL2L12 BEGAIN BFSP1 BMP7 BOC BRINP1 C11orf96 C14orf132 C1QTNF6 C1orf54 C3orf70 CA2 CA8 CABP5 CACNA1B CACNG5 CADPS CALB2 CALHM2 CAMK2N1 CAMK2N2 CAMKV CARMIL3 CAVIN3 CBLN1 CCDC80 CCNA1 CCND1 CCND2 CD200 CD58 CD74 CD82 CDH10 CDH12 CDH6 CDKN2D CELF3 CELF4 CELF5 CELSR3 CERKL CFAP90 CHGB CHL1 CHRNA4 CHRNB3 CHST8 CIBAR2 CLASP2 CLDN1 CLEC19A CNMD CNN2 CNR1 CNTN1 COL4A5 COL4A6 COLGALT2 CORO2A COXFA4L2 CPEB2 CPLX1 CPNE8 CPNE9 CPS1 CPXM1 CREG1 CRTAC1 CRTAP CRX CRYBA2 CRYGA CRYGB CRYGD CRYGS CRYM CSDC2 CSF1 CTNND2 CTSC CTTNBP2 CUX2 CXCR4 CYP1B1 CYP26A1 DACH2 DAPL1 DCAF12L2 DES DHRS3 DIO3 DIRAS1 DKK1 DLGAP3 DLL4 DMTN DNAAF3 DNAJC6 DOCK11 DOK6 DPF3 DPP10 DPYSL5 DSP DUSP8 E2F8 EBF2 EEF1A2 ELK3 EMID1 EMP3 ENO1 ENTREP2 EPB41L3 EPDR1 EPHA5 EPHB4 ESRRG ETNPPL ETV5 EYA2 FABP3 FAIM2 FAM110A FAM114A1 FAM163A FAM184B FAM219A FAM43B FAT4 FAXC FBN1 FBN2 FBXO41 FGF1 FKBP10 FKBP14 FLNA FMN2 FN1 FNDC4 FOXN4 FOXP2 FRAS1 FRMD3 FSD1L FSTL1 FSTL4 FXYD7 FZD2 FZD7 GAB2 GABRB3 GADD45A GAL3ST3 GALM GALNT12 GALNT13 GAS1 GAS2L1 GATA2 GBE1 GCAT GDAP1L1 GEM GFRA2 GJA1 GJA8 GLMP GLRA2 GNAO1 GNG2 GPC2 GPC4 GPI GPR155 GPR160 GPX8 GRIA2 GRIK3 GRIN2D GRIP1 GRK5 GRM2 GSTM4 H2BC3 HAS2 HCN4 HEBP1 HEG1 HK1 HMGA2 HMX3 HS3ST2 HSF4 HSPA12A IFI6 IGFBP5 IGFBPL1 IGLON5 IGSF1 IGSF9B INSYN1 IQSEC3 IRX3 IRX5 ISL2 ITGA5 KALRN KCNH6 KCNJ13 KCNQ2 KCNS2 KCTD16 KIF19 KIF1C KIF21B KIF3C KLF13 KLHL1 KLHL35 L1CAM LAMB1 LAMC1 LBH LDB3 LDLRAP1 LGI2 LGI4 LHX4 LIN7A LINGO1 LIPC LOC112694756 LPAR4 LRATD1 LRFN5 LRP4 LRRC17 LRRC55 LRRTM2 LRRTM4 LTBP1 LY6E LYPD1 MAMDC2 MAN2A1 MAP1B MAPK12 MAPK8 MAPRE2 MAPT MARVELD1 MAST1 MCC MCHR1 MFAP2 MGAT5B MIP MMP11 MMP24 MMRN1 MOXD1 MPPED1 MPPED2 MRPS6 MSTN MTMR11 MTURN MYC MYO16 MYO5A MYT1 NACAD NAGK NAPB NCAM1 NEBL NECAB2 NEDD4L NEU1 NEUROD1 NEUROD4 NEUROG2 NFASC NHLH1 NHLH2 NHS NHSL3 NMU NPC2 NPPB NPPC NR2F1 NRG1 NRL NRP1 NRSN1 NSG2 NTRK1 NWD2 NXPH4 OLFM1 ONECUT1 P2RX3 P2RY1 P3H4 PAK5 PARM1 PAWR PCBP3 PCBP4 PCDH19 PCP4 PCP4L1 PCYT1B PDE1C PDE2A PDK1 PDLIM1 PDZD4 PDZD7 PELI2 PEX5L PFKFB3 PGK1 PGM2L1 PHF24 PHLDA1 PHYHIPL PIR PJA1 PLEKHA1 PLEKHA6 PLP2 PLPPR1 PNMA8C PNRC1 PODXL2 POU2F2 POU4F1 POU6F2 PPFIA2 PPP1R13B PPP1R1A PPP2R5A PPP2R5B PRDM1 PRDM13 PRDM8 PRELP PRKCE PRMT8 PRSS12 PRUNE2 PSAT1 PTBP2 PTF1A PTK7 PWWP3B RAB29 RAB34 RAB38 RAB3A RAB6B RALYL RAP1GAP2 RASGRF1 RASSF10 RBFOX3 RBP3 REEP1 REEP4 RENBP RET RFTN2 RGMB RGS10 RGS14 RGS19 RHPN2 RIMKLA RIMS3 RIPOR2 RIT2 RNF152 RPS6KA1 RPS6KA4 RPS6KL1 RTN4RL2 RUNDC3B RUNX1T1 RUSC2 S1PR1 SCAMP5 SCN3B SDK1 SELENBP1 SEMA6D SEPTIN3 SEPTIN5 SERINC5 SERPINH1 SEZ6L SEZ6L2 SFXN3 SGIP1 SH2D3C SH3BP5 SHD SHISA7 SIGIRR SIX5 SLC15A3 SLC17A6 SLC17A8 SLC18B1 SLC26A6 SLC27A2 SLC29A1 SLC2A6 SLC38A5 SLC41A1 SLC50A1 SLC6A16 SLC7A8 SLC8A2 SLCO5A1 SMAD3 SMIM18 SMIM3 SMOC1 SNAP25 SNAP91 SNCB SNCG SORBS1 SPARC SPATA20 SPNS2 SPOCK1 SPON1 SPP1 SPRN SPTBN2 SRCIN1 SRRM4 SSTR2 ST18 ST6GALNAC2 STAC2 STC1 STXBP1 SUSD2 SVOP SYN1 SYNGR2 SYNPR SYP SYPL1 SYT1 SYT11 SYT5 TACC2 TAGLN TAGLN2 TAGLN3 TAPBP TBC1D10C TBC1D2 TEKT1 TF TFAP2A TFAP2B TFAP2D TGM2 TMEM150A TMEM150C TMEM176B TMEM179 TMEM47 TMOD2 TOX2 TOX3 TP53INP2 TRAK1 TRIM25 TRIM36 TRIM5 TRIM67 TRIP10 TRIP6 TRPM3 TSC22D4 TSPAN12 TSPAN33 TSPAN7 TTBK1 TTC9B TUBA1A TUBB3 TWIST1 UBE2QL1 UBTD1 UNC13A UNC5B UST VAMP5 VASH2 VAX1 VCL VIT WDR47 WWTR1 XKR8 ZC2HC1A ZCCHC12 ZDHHC12 ZDHHC22 ZNF804A

Column: 42003_2023_4956_MOESM7_ESM.xlsx-Supplemental_Table_5a-Gene_name; 42003_2023_4956_MOESM7_ESM.xlsx-Supplemental_Table_5b-Gene_name
Caption: actors involved in the maintenance of multipotency, as well as early neurogenesis (Supplementary Data **5a**)  Supplementary Data 5
Genes (569): ABCA4 ABTB3 ACKR3 ACSL4 ACTL6B ACTN1 ADAM11 ADAM19 ADAMTS9 ADCYAP1 ADD2 ADGRA1 ADM5 ADPRHL1 ADRA2A ALCAM ALDH1A3 AMER3 ANK1 ANK2 ANKH ANKRD53 ANKS1B ANOS1 ANXA2 AP3B2 APBB2 APC ARHGAP23 ARHGAP29 ARID5A ASIC2 ASPHD1 ASS1 ASXL3 ATCAY ATP6V1G2 ATP8A2 ATP9A B2M B3GALT1 B3GALT2 B3GAT1 B3GNT2 B4GALNT1 BAIAP2L1 BARHL2 BCL2L12 BEGAIN BFSP1 BMP7 BOC BRINP1 C11orf96 C14orf132 C1QTNF6 C1orf54 C3orf70 CA2 CA8 CABP5 CACNA1B CACNG5 CADPS CALB2 CALHM2 CAMK2N1 CAMK2N2 CAMKV CARMIL3 CAVIN3 CBLN1 CCDC80 CCNA1 CCND1 CCND2 CD200 CD58 CD74 CD82 CDH10 CDH12 CDH6 CDKN2D CELF3 CELF4 CELF5 CELSR3 CERKL CFAP90 CHGB CHL1 CHRNA4 CHRNB3 CHST8 CIBAR2 CLASP2 CLDN1 CLEC19A CNMD CNN2 CNR1 CNTN1 COL4A5 COL4A6 COLGALT2 CORO2A COXFA4L2 CPEB2 CPLX1 CPNE8 CPNE9 CPS1 CPXM1 CREG1 CRTAC1 CRTAP CRX CRYBA2 CRYGA CRYGB CRYGD CRYGS CRYM CSDC2 CSF1 CTNND2 CTSC CTTNBP2 CUX2 CXCR4 CYP1B1 CYP26A1 DACH2 DAPL1 DCAF12L2 DES DHRS3 DIO3 DIRAS1 DKK1 DLGAP3 DLL4 DMTN DNAAF3 DNAJC6 DOCK11 DOK6 DPF3 DPP10 DPYSL5 DSP DUSP8 E2F8 EBF2 EEF1A2 ELK3 EMID1 EMP3 ENO1 ENTREP2 EPB41L3 EPDR1 EPHA5 EPHB4 ESRRG ETNPPL ETV5 EYA2 FABP3 FAIM2 FAM110A FAM114A1 FAM163A FAM184B FAM219A FAM43B FAT4 FAXC FBN1 FBN2 FBXO41 FGF1 FKBP10 FKBP14 FLNA FMN2 FN1 FNDC4 FOXN4 FOXP2 FRAS1 FRMD3 FSD1L FSTL1 FSTL4 FXYD7 FZD2 FZD7 GAB2 GABRB3 GADD45A GAL3ST3 GALM GALNT12 GALNT13 GAS1 GAS2L1 GATA2 GBE1 GCAT GDAP1L1 GEM GFRA2 GJA1 GJA8 GLMP GLRA2 GNAO1 GNG2 GPC2 GPC4 GPI GPR155 GPR160 GPX8 GRIA2 GRIK3 GRIN2D GRIP1 GRK5 GRM2 GSTM4 H2BC3 HAS2 HCN4 HEBP1 HEG1 HK1 HMGA2 HMX3 HS3ST2 HSF4 HSPA12A IFI6 IGFBP5 IGFBPL1 IGLON5 IGSF1 IGSF9B INSYN1 IQSEC3 IRX3 IRX5 ISL2 ITGA5 KALRN KCNH6 KCNJ13 KCNQ2 KCNS2 KCTD16 KIF19 KIF1C KIF21B KIF3C KLF13 KLHL1 KLHL35 L1CAM LAMB1 LAMC1 LBH LDB3 LDLRAP1 LGI2 LGI4 LHX4 LIN7A LINGO1 LIPC LPAR4 LRATD1 LRFN5 LRP4 LRRC17 LRRC55 LRRTM2 LRRTM4 LTBP1 LY6E LYPD1 MAMDC2 MAN2A1 MAP1B MAPK12 MAPK8 MAPRE2 MAPT MARVELD1 MAST1 MCC MCHR1 MFAP2 MGAT5B MIP MMP11 MMP24 MMRN1 MOXD1 MPPED1 MPPED2 MRPS6 MSTN MTMR11 MTURN MYC MYO16 MYO5A MYT1 NACAD NAGK NAPB NCAM1 NEBL NECAB2 NEDD4L NEU1 NEUROD1 NEUROD4 NEUROG2 NFASC NHLH1 NHLH2 NHS NHSL3 NMU NPC2 NPPB NPPC NR2F1 NRG1 NRL NRP1 NRSN1 NSG2 NTRK1 NWD2 NXPH4 OLFM1 ONECUT1 ORAI1 P2RX3 P2RY1 P3H4 PAK5 PARM1 PAWR PCBP3 PCBP4 PCDH19 PCP4 PCP4L1 PCYT1B PDE1C PDE2A PDK1 PDLIM1 PDZD4 PDZD7 PELI2 PEX5L PFKFB3 PGK1 PGM2L1 PHF24 PHLDA1 PHYHIPL PIR PJA1 PLEKHA1 PLEKHA6 PLP2 PLPPR1 PNMA8C PNRC1 PODXL2 POU2F2 POU4F1 POU6F2 PPFIA2 PPP1R13B PPP1R1A PPP2R5A PPP2R5B PRDM1 PRDM13 PRDM8 PRELP PRKCE PRMT8 PRSS12 PRUNE2 PSAT1 PTBP2 PTF1A PTK7 PWWP3B RAB29 RAB34 RAB38 RAB3A RAB6B RALYL RAP1GAP2 RASGRF1 RASSF10 RBFOX3 RBP3 REEP1 REEP4 RENBP RET RFLNA RFTN2 RGMB RGS10 RGS14 RGS19 RHPN2 RIMKLA RIMS3 RIPOR2 RIT2 RNF152 RPS6KA1 RPS6KA4 RPS6KL1 RTN4RL2 RUNDC3B RUNX1T1 RUSC2 S1PR1 SCAMP5 SCN3B SDK1 SELENBP1 SEMA6D SEPTIN3 SEPTIN5 SERINC5 SERPINH1 SEZ6L SEZ6L2 SFXN3 SGIP1 SH2D3C SH3BP5 SHD SHISA7 SIGIRR SIX5 SLC15A3 SLC17A6 SLC17A8 SLC18B1 SLC26A6 SLC27A2 SLC29A1 SLC2A6 SLC38A5 SLC41A1 SLC50A1 SLC6A16 SLC7A8 SLC8A2 SLCO5A1 SMAD3 SMIM18 SMIM3 SMOC1 SNAP25 SNAP91 SNCB SNCG SORBS1 SPARC SPATA20 SPNS2 SPOCK1 SPON1 SPP1 SPRN SPTBN2 SRCIN1 SRRM4 SSTR2 ST18 ST6GALNAC2 STAC2 STC1 STXBP1 SUSD2 SVOP SYN1 SYNGR2 SYNPR SYP SYPL1 SYT1 SYT11 SYT5 TACC2 TAGLN TAGLN2 TAGLN3 TAPBP TBC1D10C TBC1D2 TEKT1 TF TFAP2A TFAP2B TFAP2D TGM2 TMEM150A TMEM150C TMEM176B TMEM179 TMEM47 TMOD2 TOX2 TOX3 TP53INP2 TRAK1 TRIM25 TRIM36 TRIM5 TRIM67 TRIP10 TRIP6 TRPM3 TSC22D4 TSPAN12 TSPAN33 TSPAN7 TTBK1 TTC9B TUBA1A TUBB3 TWIST1 UBE2QL1 UBTD1 UNC13A UNC5B UST VAMP5 VASH2 VAX1 VCL VIT WDR47 WWTR1 XKR8 ZC2HC1A ZCCHC12 ZDHHC12 ZDHHC22 ZNF804A

Column: 42003_2023_4956_MOESM3_ESM.docx-0-Supplementary_Data_1_List_of_Taqman_Gene_Expression_ID_Assays_used_for_qRT-PCR_
Caption: and quality assessed using a NanoDrop spectrophotometer (Thermo Fisher Scientific). cDNA was synthesized from **1**  Supplementary Data 1
Genes (37): ARR3 ATOH7 BASP1 BEST1 BMP7 CCND1 CCND2 CRX FGF19 FOXN4 GADD45A GJA1 GTF3A IGFBP5 LHX1 LHX2 LIN28A MAP1B MERTK MITF NANOG NODAL NRL PAX6 POU4F1 POU4F2 PRKCA RAX RHO RLBP1 SENP6 SERPINF1 SIX3 SIX6 SOX2 TERT VSX2
